Paper: PMC12293894
Source: Rummagene, which extracts columns of genes from supplementary tables. Genes are given as human symbols even where the study used another organism, and not in the table's order.

Column: cells-14-01062.nxml-Table_1-Gene
Genes (11): EGFR BRAF PIK3CA ALK BRCA2 BRCA1 ERBB2 KRAS AKT1 KIT NRAS
